Source: Rummagene, which extracts columns of genes from supplementary tables. Genes are given as human symbols even where the study used another organism, and not in the table's order.

Genes (19): RPS29, RPS13, PSMD1, RPS20, FAU, RPS21, RPS27, RPS17, RPS23, RPS26, RPS15, RPS5, RPS19, HTR1E, RPS28, RPS25, RPS24, RPS16, RPS18
Column: main.nxml--Samples_no; main.nxml--Samples
Caption: 33 batches of GUF samples (S1–S33) were quantified using HPLC method and presented in **Table 2**  The contents of eight constituents (constituent/dried GUF, %) of 33 batches of Glycyrrhiza uralensis Fisch. samples determined by HPLC (mean ± SD, n = 3)S1S2S3S4S5S6S7S8S9S10S11S12S13S14S15S16S17S18S19S20S21S22S23S24S25S26S27S28S29S30S31S32S33

Genes (20): RPS24, RPS5, RPS26, RPS25, RPS27, FAU, RPS21, RPS18, PSMD1, HTR1E, RPS13, RPS17, RPS29, PC, RPS28, RPS23, RPS19, RPS15, RPS20, RPS16
Column: mmc1.docx-1-Samples; mmc1.docx-2-Samples
Caption: Supplement Table 1-3 and Figure S1 caption

Paper: PMC10036654
